Paper: PMC9203493
Gene lists read by software from the paper's tables and supplementary files (Rummagene). Names were converted to human gene symbols, whatever the organism studied; row order is not kept.

Column: 42003_2022_3529_MOESM3_ESM.xlsx-Supplementary_Data_1-Unnamed_24
Caption: We identified **1**  Supplementary Data 1 - 23
Genes (78): A1CF ABCA6 ABO ACTL6B ADGRD1 ARHGAP20 ARL15 ATRN AXIN1 B4GALT1 BSN CACNA2D3 CLSTN2 CPS1 DOK7 DUOX2 EGLN1 EGLN3 EIF3E ELL EPAS1 ERFE F5 FADS1 FCGRT FN1 FNBP4 FUT6 GCKR GLP2R HFE HK1 HMOX1 HNF4A HPR IARS2 IKZF1 IL6R INPP5E IREB2 LAG3 LRIG1 MAU2 MGA MS4A7 MYPOP NBEAL2 NOD1 OCLN OTOP3 PDE4D PELO PHF7 PNPLA3 PRKAR1A REEP3 RGMB RNF43 RRBP1 SBF2 SERPINA1 SLC11A2 SLC24A1 SLC40A1 SLC7A8 SLCO1B1 SMOC1 TF TFEB TFRC TMPRSS6 VANGL1 WDR81 WNT3 YLPM1 ZCCHC2 ZMIZ1 ZNF500

Column: 42003_2022_3529_MOESM3_ESM.xlsx-Supplementary_Data_4-Unnamed_22
Caption: We identified **1**  Supplementary Data 1 - 23
Genes (17): A1CF COQ5 CPS1 DNAAF8 DNAJC13 FCGR2A HNF4A JMJD1C PNPLA3 RCN3 SEC16A SERPINA1 SERPINF2 SLC11A2 SLCO1B1 SPRTN WIPI1

Column: 42003_2022_3529_MOESM3_ESM.xlsx-Supplementary_Data_6-Unnamed_5
Caption: We identified **1**  Supplementary Data 1 - 23
Genes (74): ABO AKR1A1 ARL17A ARL17B ASNSD1 ATF6B BFSP2 BTN2A1 BTN2A2 BTN3A1 CCND2 CD22 CDA COX16 CRHR2 DUOX2 DUOXA2 DXO ERFE FADS1 FAM43B FCGRT FUT2 GIGYF1 H3C6 HBS1L HES6 HLA-DOB IL1RN IL6R INMT IREB2 KANSL1 KCTD17 MAG MAPT MAU2 MBLAC1 MOSPD3 MPST MRPL28 NOD1 NTN5 NUCB1 ORMDL1 PELO PRR12 PSMB9 RAB6B RGMB RNF43 RPS6KL1 SHF SLC17A3 SLC19A2 SLC25A37 SLC40A1 SMOC1 SORD SUPT4H1 SYNJ2BP TEX14 TF TFEB TMPRSS6 TRIM38 TST TXNL4B WDR81 WNT4 ZCWPW1 ZNF322 ZNF391 ZNF500

Column: 42003_2022_3529_MOESM3_ESM.xlsx-Supplementary_Data_8-Unnamed_4; 42003_2022_3529_MOESM3_ESM.xlsx-Supplementary_Data_8-Unnamed_5
Caption: We identified **1**  Supplementary Data 1 - 23
Genes (77): ABCA5 ABCA6 ADM ALDH5A1 ALDH8A1 AMPD3 ARPC1B AZGP1 B4GALT1 BCL2L1 CISH CSF2RB CYP3A43 CYP3A5 CYP3A7 DUOX2 DUOXA1 DUOXA2 EPB42 EPO F5 FCGR2B FCGR3B FFAR2 FOXS1 GCKR HAMP HLX HM13 HNF4A HP HYAL2 IKZF1 IL1RN IL2RB IL6R KLHDC8B LEPR LRIG1 LSR MAFB MAFF MAPKAPK3 MARVELD2 MPST MYB MYLK2 NCF4 NOD1 NRBF2 PCCB PCOLCE PILRA RAC2 RASIP1 RNF43 SERPINA1 SERPINA10 SERPINA6 SERPINF2 SLC11A2 SLC25A37 SLC40A1 SLCO1B1 SOX7 SPI1 TF TFR2 TFRC TMPRSS6 TMT1A TST USF2 USH1G VEGFA ZAN ZMIZ1

Column: 42003_2022_3529_MOESM3_ESM.xlsx-Supplementary_Data_10-Supplementary_Data_10_Polygenic_Priority_Scores_for_the_1_top_ranked_genes_for_serum_iron; 42003_2022_3529_MOESM3_ESM.xlsx-Supplementary_Data_10-Unnamed_1
Caption: We identified **1**  Supplementary Data 1 - 23
Genes (182): ABL1 ACTN2 AICDA AIM2 AKT1 ANK1 AP4B1 APOBEC1 APP AREG ARG1 ARPC1B ARPC3 ARPC4 ARSB ATXN2 AXIN1 B2M BAAT BCL2 BTG2 C1R C2 C3 CALR CAPZA1 CD14 CD36 CD40 CD44 CDC14A CDK2 CDKN1B CFB CFI CHD4 CHRDL2 CNOT12 COL18A1 CREBBP CRY1 CRY2 CSF1 CYTH4 CYTL1 DLG1 DND1 DOCK1 DOCK2 EFNA1 EHBP1L1 ELAVL3 EPAS1 ESR1 ESR2 EZR FBN1 FCER2 FGD2 FXYD5 FYN GATA5 GFI1B GIMAP5 GNB1 GNB2 GNB3 GNG2 GPX1 GPX2 GRB2 GSTZ1 H1-0 H1-1 H1-2 H1-4 H1-5 H2AC20 H2AC21 H2AJ H2AX H2BC18 H2BC21 H2BC26 H3-4 H3-5 HIF1A HJV HLA-DQA1 HMGB2 HSPA1B IDUA IGF1R IGFBP7 IKZF1 IL10 IL15RA IL1R1 IL1RN IL2 IL27RA INPP5D ITGAM ITGB7 JAK2 JAK3 KAT6A KLRC2 KPNB1 LAT2 LCP2 LEPR LGALS3 LTBP1 LTF MACROH2A1 MCM2 MCM7 MDM2 MED1 MGST2 MGST3 MTA2 MTOR MYB NAP1L1 NCKAP1L NCOR1 NCOR2 NFE2 NFKB1 NFKB2 NFKBIZ NLGN1 NLGN2 NLRP3 NNMT PABPC1L PABPC4 PDIA3 PER1 PER2 PICK1 PLAT PLEC PPARA PPP1CA PTPN11 PTPRC RAC1 RAMP1 RIPOR2 RXRA SHC1 SIRT1 SKI SLC20A2 SLC22A12 SMAD3 SMAD6 SMAD7 SMOC1 SOCS3 SORBS2 SPI1 SPTA1 SRC STAT3 STAT5A STAT5B TEP1 TET1 TF TFR2 TFRC THSD7A THY1 TRIP6 UBC UBTF VWF ZWINT

Column: 42003_2022_3529_MOESM3_ESM.xlsx-Supplementary_Data_11-Supplementary_Data_11_Polygenic_Priority_Scores_for_the_1_top_ranked_genes_for_serum_ferritin; 42003_2022_3529_MOESM3_ESM.xlsx-Supplementary_Data_11-Unnamed_1
Caption: We identified **1**  Supplementary Data 1 - 23
Genes (184): ABL1 ACTN1 ACTN2 ACTN4 ACVRL1 ADD1 AKT1 ANK1 AP2A1 AP2A2 APOE ARHGAP26 ARID1A ATP2B4 AXIN1 B4GALT1 BAX BCL11A BCL2 BCL2L1 BCL2L11 BCL3 BMP2 BMP4 BRCA1 BTG2 C1QA C1QB C1QC C1orf54 CA4 CALR CARMIL1 CAV1 CBFA2T3 CBL CD74 CDC42 CEBPA CELF1 CFTR COMT CSF1 CSK CTU1 CXXC5 DBN1 DDIT4 DNM2 DUOX2 DYNC2I1 ELF3 EP300 ERBB2 EXOC6 F13A1 FBXW7 FCGR2B FCGRT FN1 FOS FURIN FYN GABARAPL2 GNAS GRB2 GRK5 GYS1 H1-0 H2AX H2BC21 H3-4 HDAC1 HLA-A HLA-C HLA-DQA1 HLA-DRB1 HLX HMOX1 HOXA9 IFNG IFT122 IFT88 IGFBP4 IGFBP7 IL10 IL4R INPP5B INPPL1 INSR IRF8 ITGB3 JAK2 JARID2 KITLG LAMA5 LDLR LGMN LIMA1 LMNA LRP1 MAF MAP1LC3A MAPT MTOR MYB NFIX NOD2 NR1H3 NR3C1 NRP1 P4HB PDE4A PDGFB PDGFRB PGF PLAT PLEC PLTP PPP3CA PRDX2 PREB PRKAR2A PRKCE PROM1 PRX PTCH1 PTEN PTK2 PTPRJ PTPRS PXN RAB31 RALGDS RARA RIPK2 RNF43 SEC24C SEMA3A SERPINE1 SHC1 SIRT1 SLC11A2 SLC25A37 SLC40A1 SLC6A9 SLC7A5 SMAD2 SMAD3 SMARCA4 SMURF1 SOX9 SPP1 SPTA1 SRC ST3GAL3 STAB1 STAT3 STEAP3 STX5 SUMO1 SYNJ2 TCF4 TFR2 TFRC TGFB1 THBD TLR3 TLR4 TMOD1 TNF TP53 TTC28 UBA52 UBC VEGFA VEGFB VTN VWF WDR35 WIPI1 WNT3 WNT5A ZEB1

Column: 42003_2022_3529_MOESM3_ESM.xlsx-Supplementary_Data_12-SupplementaryData_12_Polygenic_Priority_Scores_for_the_1_top_ranked_genes_for_total_iron_binding_capacity; 42003_2022_3529_MOESM3_ESM.xlsx-Supplementary_Data_12-Unnamed_1
Caption: We identified **1**  Supplementary Data 1 - 23
Genes (181): ABCC2 AFDN AICDA ANXA6 APOA1 APOB APOC1 ARID1A ATP4A B2M BAZ2A BFSP2 C1QA C1QB C1QC C3 CALCOCO1 CARMIL1 CD163 CD3G CD74 CD82 CD83 CD86 CDK2 CDKN1C CFI CILP CLU COBLL1 COL15A1 COL8A1 CP CRK CXCL12 CYP27A1 DDB1 DDR1 DNAJB1 DND1 DNM2 E2F4 ELOB EP300 EPHA1 EPHB1 EPHB2 EPHB4 ESR1 EZH2 F13A1 F2 F5 FCER1G FCGR2B FCGRT FKBP5 FN1 G6PC1 GAS6 H1-0 H1-10 H2AC20 H2AJ H2AX H2BC18 H2BC21 H2BC26 H3-3A H3-4 H3-5 H3C15 HBB HBD HDAC1 HFE HJV HLA-A HLA-B HLA-C HLA-DMA HLA-DRB1 HLA-E HLA-F HLA-G HMGA1 HNF4A HPN HSP90AA1 HSP90AB1 HSPA1A HSPA1B HSPA1L HSPA2 HSPA6 HSPA8 HSPG2 IGF1 IGF2 IL10 IL2RA INSR IREB2 JAK2 KAT6B KDM5B KLF1 LATS1 LEPR LRP1 LTA MACROH2A2 MAFB MLXIPL MR1 MTOR MYB MYC NAA30 NAA40 NAT10 NAT8 NAT9 NCOA3 NCOR1 NEDD9 NR0B2 NR1D1 NR3C1 NRP1 PAX8 PHF2 PIK3CB PIK3R1 PIK3R3 PML PPARG PPARGC1A PPP1R10 PRDM1 PROC PSMB8 RAB8A RARA RB1 RBL2 RIPOR2 RNF144B RUVBL1 RXRA SAFB SERPINA1 SERPINF2 SETBP1 SHC1 SIM1 SIN3A SIRT1 SLC11A2 SLC22A12 SLC40A1 SLCO2A1 SLCO2B1 SMOC2 SMPDL3A SOX4 SP1 STAT5A STAT5B STEAP3 TFAP2A TFR2 TFRC TMEM88 TMPRSS6 TNF TNFSF11 TNXB TP53INP1 XRCC6 ZFPM1

Column: 42003_2022_3529_MOESM3_ESM.xlsx-Supplementary_Data_13-Supplementary_Data_13_Polygenic_Priority_Scores_for_the_1_top_ranked_genes_for_transferrin_saturation_percentage; 42003_2022_3529_MOESM3_ESM.xlsx-Supplementary_Data_13-Unnamed_1
Caption: We identified **1**  Supplementary Data 1 - 23
Genes (183): ABCG2 ACKR3 ADAMTSL1 AGPAT2 ANK1 APOBEC1 APP ATP4A AXIN1 B2M BCL3 BMPR1A BMPR2 C3 CARHSP1 CBL CD28 CD4 CD44 CD82 CD86 CDK2 CDK5 CDK9 CDKN1A CHN1 CLCN3 CLEC7A COL11A1 COL5A1 COL5A3 CPA3 CSF1 CTSK DLL1 DND1 DOCK2 DOK2 DPM2 EIF4G1 ESPN FCRL2 GABBR1 GFI1B GIMAP5 GNB1 GNB2 GNB3 GNG5 GNGT1 GPM6A GPX2 GRID2 H1-0 H1-10 H1-5 H1-8 H2AC20 H2AC21 H2AJ H2AX H2AZ1 H2AZ2 H2BC18 H2BC21 H2BC26 H3-4 H3-5 HBB HDAC1 HDAC2 HES6 HFE HJV HLA-DMA HLA-DQA1 HLA-DQA2 HLA-DQB1 HNF1A HP1BP3 HSPA1A HSPA1B HSPA4 IGFBP7 IKZF1 IL10 IL18R1 IL4R IL6 IL7 IRAK4 IREB2 IRF2 JAK2 KAT6A KPNB1 LAMA5 LAT2 LEPR LTF MCM2 MCRS1 MTA2 MTOR MUC4 MYB NAP1L1 NCOA3 NCOR2 NFE2 NFKB1 NXF1 P2RY12 PABPC1 PABPC1L PABPC4 PDIA3 PER1 PER2 PHF2 PIGP PIGQ PNP POP5 POP7 PPARG PPP1CA PRKDC PTEN PTPN11 RAB6A RAC1 RAF1 RB1 RBP1 RCC1 RELA RGS6 RIPOR2 RNF4 RXRA SELP SEMA4F SHC1 SIM1 SIRT1 SLC11A2 SLC18A2 SLC20A1 SLC40A1 SLCO2A1 SMAD1 SMAD5 SMAD7 SMOC1 SMURF1 SOX4 SP1 SPI1 SPTA1 SPTBN1 SRC SSRP1 STAT3 SUPT5H TAGLN2 TET1 TF TFR2 TFRC TIPE2 TMEM176B TNF TNFRSF18 TTC7A TTN UBC UBTF UPF2 VCAM1 ZAP70 ZEB1 ZFPM1

Column: 42003_2022_Article_3529.nxml--Nearest_gene_s
Caption: We identified 1**2**  Novel loci associated with the iron status biomarker ferritin in a genome-wide association meta-analysisFAM43B;CDABCL2L11;MIR4435-2HGLINC01101;GLI2ZSWIM2;CALCRLNBEAL2BSNSRD5A3-AS1;TMEM165ARL15PDE4DOCLNRGMBHLA-DQB2;HLA-DOBTFEBATP6V0D2;SLC7A13EIF3EINPP5ELINC02561;UCN3ZMIZ1-AS1NKX2-3;SLC25A28SBF2MIR100HG;UBASH3BGPR12;USP12SLC7A8MGAIREB2WNT3PRKAR1ANOTCH3;EPHX3ATRNLINC00028;HM13HMOX1
Genes (17): ARL15 ATRN BSN EIF3E HMOX1 INPP5E IREB2 MGA NBEAL2 OCLN PDE4D PRKAR1A RGMB SBF2 SLC7A8 TFEB WNT3
